Paper: PMC7322574
Gene lists read by software from the paper's tables and supplementary files (Rummagene). Names were converted to human gene symbols, whatever the organism studied; row order is not kept.

Column: supplementary_table_11_ddaa072.xlsx-CB_pooled_log2FC_0_585_p_0_05-Unnamed_6
Caption: 0.585, 17% (138 DEGs) were observed differentially expressed in the CB in this study (**Supplementary Material, Table S11**)  Click here for additional data file
Genes (642): RNF213, TLE2, IRF9, CD52, CLDN1, PIERCE2, CHDH, BDNF, ZNF14, SPX, PREX2, IL12RB1, ZMAT1, CCDC40, WIPF3, ARPC1B, PRXL2A, ZFP92, ELF5, GBP4, DNAI4, MYOM3, FDFT1, MYO1G, USH1G, PLXNB3, CD70, HACD4, DMRTA1, CLIC3, ASB11, IFI35, OPRL1, SEMA3B, SERPINE2, MARCHF1, LIMS2, FGF10, ITGB2, OAS2, TAGLN2, BNIPL, FOSL2, TP63, IGFBP4, COL8A1, CCDC80, ACTN3, KCNJ16, TMC6, PRG4, TUBA8, SYNDIG1L, MDFI, IL33, ARHGAP18, TCAP, RORC, TREM2, WTIP, SLITRK2, HAS2, CD1D, PPP1R3C, CCND2, TMEM132E, CSMD3, KCNN2, GCNT4, BPIFB6, CABLES1, NDRG2, RASAL1, RXRG, HOXA7, COL5A1, STAC, IFIH1, TSKU, C4A, GPM6B, STYK1, CBR3, FSTL5, GRK3, MSRB2, CLCN1, H4C15, TNFSF12, ACAT2, SLITRK3, TOX3, GJC2, ALDOC, TP73, TLCD1, TDO2, TPM2, PKP2, SERINC5, PLA2G4A, SPARCL1, SERPINB2, SLC1A3, RFTN1, ITGA6, TYROBP, TAP1, SFRP4, MARCHF3, MRGPRF, WDR86, CREBRF, NEK6, RGS8, MFRP, FAM107A, PARP10, ABCC12, UNC93B1, GALNT6, OCA2, GNG13, KRT24, RFLNB, SOX8, ACKR4, PHF11, CAPN5, IGF2BP3, MFGE8, TRABD2B, STK32C, CBX4, ACSL3, AGT, KCNH3, ITGB6, RNF39, KLK6, HLA-A, SNX22, SYNE4, TSPAN18, CNTN5, ARHGAP5, ZC3HAV1, IFI44, VWA5B2, CA12, FOLR1, JAML, NEB, DACT2, DLEU7, FRMD8, MYBPC3, CCDC18, TRPC6, KCTD12, CECR2, SYT16, PRODH, SLCO4A1, NLRC5, AACS, ISG15, PTPRC, ENPP6, CARHSP1, CHST3, SNRK, BID, CHAC1, GFRA1, ACY3, RDH5, KCNS3, SLC16A10, LAMP5, H2AC17, MROH5, AKR1B10, BFSP2, TNFRSF19, CD86, LYZ, KRT18, KIAA1210, TMC3, RBM47, SFRP1, LIX1, SLC1A4, UPP1, SLC24A4, ID3, TH, LRRC39, NAB1, UTP14C, ZNF488, DACT1, ANKDD1A, ADGRE1, SMPD2, NTSR2, STK35, SCG2, FREM1, CYP4F12, CD74, CCDC22, GRM4, C12orf56, GALR1, RMI2, CPA2, B3GALT5, NTF3, NECAB1, JPT1, SHCBP1L, MT1A, COL9A1, KCNIP4, HSD3B7, PDE3A, SLFN13, CLDN2, DMP1, UBA7, KCNK13, CTXN3, CHI3L1, SYNPR, SEMA3A, LGALS1, CDC20, CAPN12, CFAP210, ENPP3, EPSTI1, NECAB2, PCDH8, ARHGAP15, COL27A1, ITIH3, SLC9A3, GPR17, ASPA, ITGA4, ZDHHC22, THBS2, SEPTIN9, ARHGEF16, DOCK2, EMID1, NPM3, HLA-DQA1, TNFRSF11A, BST2, FRMPD3, TRIM34, LRRC69, GPRIN3, FAM117A, CA2, WIF1, FADS1, QPCT, LAYN, GPR179, FAM20A, MINAR2, HDGFL3, KCNB1, CLDN14, SLC11A1, RGS16, PCDHB2, TC2N, S1PR1, RIMS3, SYT10, CRYM, COX6B2, KCNK2, CHRNA6, TRIM66, LGALS3BP, DYM, FXYD1, ADAMTSL1, OAZ1, TMPRSS5, CLSTN2, SOSTDC1, SERPINB1, OLIG1, CCRL2, ACOT1, PM20D1, P4HA3, PXDC1, C12orf75, FAM163B, CRISPLD2, CHRNA2, IRGM, MT2A, PLAU, PCDH15, ID4, ASAP3, CCBE1, NPR1, PHF21A, RAC2, PROCA1, PRSS23, IFIT1, NOG, CMPK2, ASB4, STRA6, DROSHA, MYH7B, NAB2, PTHLH, OASL, PSMB8, KL, SH2D3C, ADAMTS18, NCKAP1L, AMHR2, PANX1, TPBG, ADAMTS10, HPSE, CP, TPRKB, STAT1, SLCO1A2, CCND1, STEAP1, GABRA4, FAP, CCDC190, SLC7A4, GDF10, SVEP1, MAFB, SLC14A1, COLGALT2, RPS4X, CABP2, CPNE4, INSM1, SRPX, PLK5, SALL3, IGFBP5, TRIM21, CDK18, UCHL1, ABCB8, OSTN, CCDC63, SLC1A2, SOX4, PPL, DAO, IRF7, ICOSLG, CTNNA3, MICALL2, DSC2, NXPH3, YBX2, SLC4A5, SRGAP1, CD82, SLC45A3, LRP1B, OSBPL5, PTPRT, FANCG, PIK3CD, BCAN, PROM2, CBX8, RARRES1, PLPP2, STUM, GDF11, DUSP5, TMEM91, CGNL1, RPRML, RCOR2, HSPB8, OLIG2, ZNF503, SYNE2, HERC6, SNTG2, CEP76, PPP1R1B, OAS1, KCNJ13, RPRM, CNKSR2, LBP, PDZRN4, KASH5, CD83, ALAD, TMEM37, SERPINA3, SLC44A5, MN1, SYNPO, TOR4A, ETV4, PRSS35, SAMD3, GUCY2F, LRRTM1, IER3, NEU4, GRIA1, IL20RB, ZCCHC12, SP100, C1QC, TMEM72, THPO, DDX60, PCDH11X, KCNB2, EXTL1, TJP3, H3C7, FAM167A, IL17RD, FLRT1, SAMD9L, CPLX2, SLC16A6, B3GNT8, STMN1, TMEM47, PSAT1, CALB2, HTR7, REC114, RASD2, CREG1, TTR, ZNF467, MYD88, GBP7, MLPH, CPLX3, SLC25A29, TNN, TAP2, IGSF10, SACK1B, BBOX1, CLEC7A, B3GALT2, NR4A2, TMEM52, DAAM2, MEGF11, SCD, MYO15A, LGI4, CYP51A1, MX1, RIN1, SLC16A11, ELK3, TRIM25, ATXN2, TUT4, PRLR, IFI27, BAMBI, USP18, IFI16, PLEKHA5, ODAD2, LGALS3, GBP6, EDNRB, FAM107B, CDH6, LDOC1, CA5B, FREM2, PRKCQ, GPR150, NEK2, NWD1, CACNA1S, GABBR2, TTYH1, MAF, PAQR6, NCAN, GSG1L, RPL26, ISOC1, DNASE2, MARCKS, SLC34A3, PTGDR2, C1QA, CRB2, POU3F1, MOBP, TTLL3, CD300LB, CAPN6, SH2D4B, CD55, UBALD2, TMEM98, F5, IFITM3, RTP4, SPAG5, LAD1, PLCB3, IQUB, SLC7A3, GLUL, PCDHB6, ITGAX, SLC22A17, HLA-E, NRIP2, COL19A1, PLA2G5, GRK5, NFE2L3, ARHGAP26, ALPK3, ABRAXAS1, HACL1, RPS10, EOMES, PARP12, KCNE2, ERICH5, CDH23, ADRB2, CCER2, RIGI, GCHFR, EIF2AK2, CASP12, STOML3, ELOVL2, TUBA1B, KCNK9, SMIM17, STAP2, NR0B2, B4GALNT3, ENDOU, APOC1, BRINP3, TNFRSF13C, FMC1, ZBP1, SYCP1, MIA2, GJA1, PARP9, SCNN1B, MPEG1, NLRP10, CA9, MYB, RSAD2, PADI2, TRAF1, SNTB1, PCDHGA12, CD109, UNC13D, H3C6, ATP5F1E, CEP126, CIBAR2, PWWP2A, CHRNA3, SIGLEC1, PMEL, RNASET2, RADIL, BIRC7, ADRB1, LURAP1L, PDE5A, AQP1, RIMS1, SRL, BAIAP2L1, PI15, PAPSS2, PGK1, CRIPTO, ENPP2, CLIC6, LGALS9, SYT15, PLPP3, JAM3, MYOC, CCDC3, PAQR7, TRERF1, SULF1, CTHRC1, GNG7, MPZL2, SHISA8, HK3, A2M, PPM1J, SLC5A7, PARP14, ILDR1, CRHR1, ITGAL, DNAH11

Column: supplementary_table_9_ddaa072.xlsx-wt-ASO_vs_wt-Sal-Unnamed_6
Caption: AdjP<0.05 and a |log2(FC)| ≥ 0.585, none of which functioned in pathways of immunity (**Supplementary Material, Table S9**)  Click here for additional data file
Genes (6): NOS1, SGK1, PIK3C2B, FA2H, TP53INP2, APLNR
